Gene lists read by software from the paper's tables and supplementary files (Rummagene). Names were converted to human gene symbols, whatever the organism studied; row order is not kept.

Genes (9): IL2RA CD80 ICAM1 IL1B ENTPD1 TLR4 BTN3A2 CD28 TNFSF4
Column: 41389_2024_509_MOESM4_ESM.pdf-0-Unnamed_0

Genes (8): RPS14 CD274 RPS20 GAPDH RPS7 COPS2 DDX3X SIRT7
Column: 41389_2024_509_MOESM6_ESM.docx-0-Target

Paper: PMC10844636
